Paper: PMC6547838
Source: Rummagene, which extracts columns of genes from supplementary tables. Genes are given as human symbols even where the study used another organism, and not in the table's order.

Column: Table_2.xlsx-Primers-Unnamed_1
Caption: using untreated DCs expression values. Primer sequences for each target gene are described on **Table S2**  Click here for additional data file
Genes (19): C1QA, C1QTNF1, CCL17, CCL22, CD163, FCER1A, FOXO3, FPR1, GAPDH, IDO1, IL10, JAG1, MERTK, MMP12, NCF1, SLC39A8, SOD2, TNFRSF6B, TSC22D3

Column: Table_4.xlsx-Top_20_genes-Table_S4_20_most_regulated_genes_in_DM-DCs
Caption: production were amongst the most upregulated genes in DM-DCs [(12) and Supplementary Tables S3, **S4**]  Click here for additional data file
Genes (18): ADORA3, C1QA, C1QTNF1, CD163, CD1B, FCER1A, IFITM3, MAFB, MMP12, MT1A, MT1E, MT1F, MT1G, MT1H, MT1M, MT1X, MT2A, S100A9

Column: fimmu-10-01171.nxml--Upstream_regulator
Caption: Analysis allowed us to identify transcription factors acting as upstream regulators in these cells (**Table 1**)  Main transcription factors identified as upstream regulators of differentially expressed genes in DM-DCsGILZCEBPDMYCFOXO3STAT1TCF7STAT3VDRNFKB1SMARCA4CTNNB1SMAD4E2F3HIF1AEZH2STAT5ANUPR1RELA
Genes (18): CEBPD, CTNNB1, E2F3, EZH2, FOXO3, HIF1A, MYC, NFKB1, NUPR1, RELA, SMAD4, SMARCA4, STAT1, STAT3, STAT5A, TCF7, TSC22D3, VDR

Column: Table_3.xlsx-DE_genes-Table_S3_Differentially_expressed_DE_genes_found_in_DM-DCs
Caption: homeostasis and ROS production were amongst the most upregulated genes in DM-DCs [(12) and **Supplementary Tables S3**]  Click here for additional data file
Genes (201): ACOT7, ADAMDEC1, ADORA3, AIF1, ALOX15, ALOX15B, AP2A2, ATP1B1, BASP1, BIRC3, BTG1, C17orf58, C1QA, C1QB, C1QC, C1QTNF1, C1orf54, CCL13, CCL15, CCL18, CCL19, CCL22, CCL23, CCL26, CCL3L3, CCL5, CCL8, CCR7, CD14, CD163, CD1B, CD1C, CD24, CD38, CD52, CD80, CD83, CDR2L, CEBPA, CEBPD, CFB, CFH, CHST13, CLC, CLDN1, COXFA4L3, CRIP1, CRISPLD2, CTSC, CXCL10, CXCL5, CXCL8, CXCR4, CYP27B1, DDIT4, DHRS11, DHRS9, ECM1, EGR2, EIF2AK2, ENPP4, EPB41L3, EPSTI1, ESPNL, ETS2, EVL, F13A1, FABP5, FAH, FCER1A, FCGR2A, FCGR2B, FILIP1L, FOXO3, FPR1, FSCN1, GBP1, GBP4, GIMAP7, GLDN, GNLY, GPR183, GPT, GSTT1, HLA-DOA, HSD11B1, IDO1, IFI27, IFI44, IFI44L, IFI6, IFIH1, IFIT1, IFIT2, IFIT3, IFITM1, IFITM2, IFITM3, IL1B, IL7R, IRAK3, IRF7, IRS2, ISG15, ISG20, KIAA1671, KLF9, LAD1, LAMP3, LGMN, LSP1, LY6E, LYSMD2, MAFB, MARCKSL1, MCOLN2, MERTK, MFGE8, MMP12, MMP19, MRC1, MS4A4A, MS4A6A, MS4A7, MT1A, MT1E, MT1F, MT1G, MT1H, MT1M, MT1X, MT2A, MTMR11, MX1, MX2, MYC, MYO1G, NCF1, NDRG2, NEURL3, NIBAN1, NRGN, NT5C3A, NUP62, OAS1, OASL, OLFML2B, PALLD, PDK4, PHLDA1, PIK3IP1, PLTP, PMP22, RAP1GAP, RGL1, RGS1, RILPL2, RNASE1, RSAD2, S100A8, S100A9, SAP30, SCIMP, SELENOP, SEMA4A, SH3PXD2B, SINHCAF, SLAMF1, SLC16A10, SLC1A3, SLC27A3, SLC39A8, SLCO2B1, SOCS2, SOD2, SPP1, SPRY1, STAB1, STAT1, STAT3, TACSTD2, TBXAS1, TCN2, TFPI, THBS1, TMEM91, TNFAIP3, TNFAIP6, TNFRSF6B, TNFSF10, TPST1, TREM2, TSC22D3, TTC36, TUBA1A, TUBB2B, VASH1, WARS1, XAF1, ZBTB16, ZNF366
